Paper: PMC10855549
Gene lists read by software from the paper's tables and supplementary files (Rummagene). Names were converted to human gene symbols, whatever the organism studied; row order is not kept.

Column: ijms-25-01606.nxml-Table_1-Gene_1
Genes (29): ABHD18, AKAP13, ARF4, ARHGAP17, CAAP1, CUL1, DNAJC11, GOLGB1, GRAMD2B, HSF2, KMO, LIPH, LRRC31, LRRFIP1, MACF1, MAP7, METAP1, NAPA, PALMD, QKI, RBMS3, RGS2, RRM2B, SEM1, SLC35D4, TDRD3, THBS1, VPS13C, ZNF638

Column: ijms-25-01606.nxml-Table_1-Gene_2
Genes (31): ACSL3, ADGRV1, CALM2, CAMTA1, DAPK3, DPYD, EBAG9, ESCO1, FCHO2, FOXO3, LEF1, LRRC34, LYSMD2, NAA25, NUAK2, PNRC1, PPA2, PPARA, PSMB1, PTMA, RB1CC1, REV3L, RHEB, SCAPER, SDR16C5, TOMM20, UPF2, USP38, VIM, YLPM1, ZBTB38
